Gene lists read by software from the paper's tables and supplementary files (Rummagene). Names were converted to human gene symbols, whatever the organism studied; row order is not kept.

Genes (16): MMP2 CCL3 IL6 LIF MMP3 IGFBP6 MMP1 CCL4 VEGFA TIMP1 CCL20 CXCL2 CCL11 IL10 CCL2 IGFBP3
Column: ijms-24-01372.nxml--Gene
Caption: were calculated (ΔΔCt) and presented in fold change (2−ΔΔCt). The primers are listed in **Table 2**  The primers used in RT-PCRIL-1βIL-6TNF-αIL-10MMP1MMP2TIMP1CCL2CCL3CCL4CXCL2CCL11Cystatin CCCL20IGFBP-3Galectin-3G-CSFIGFBP-6MMP-3WISP-1/CCN4NOV/CCN3Serpin E1/PAI-1Osteopontin (OPN)Osteoprotegrin/TNFRSF11BLIFLipocalin-2/NGALVEGFLIX

Paper: PMC9867064
